Source: Rummagene, which extracts columns of genes from supplementary tables. Genes are given as human symbols even where the study used another organism, and not in the table's order.

Genes (1432): LGI2, ITGAV, GRAMD1C, RNF112, TRMT9B, TMEM74B, RTP1, PALM3, PTPRE, ACP6, PDLIM5, MUC12, AOC2, LMBR1L, SH3BGRL2, EPHB1, STX1A, SPON1, TSPAN13, YPEL3, SHISA6, CLCN4, KIRREL3, ANKRD46, ARL4A, MMACHC, ARPP21, LIPG, SERPINH1, VASN, B4GALT6, ONECUT2, MANSC1, NPIPB9, PCDHB7, GULP1, GSTK1, TMEM86A, OLFM3, PAPPA2, ACSL1, INA, LAMB1, PRR5L, CLIC6, PDE4D, SERPINF1, H2AC6, AHCYL2, ZBTB16, TUBB2B, FAM117A, PNMA8B, JAG2, TSPOAP1, UNC5C, BSN, GOLGA7B, PROX1, SYT14, CSRNP1, CRIP2, ONECUT1, TXNIP, DOP1B, TSHZ1, SDC3, WWC1, PTPRO, GAD1, TUBB3, RGS8, ZFHX4, MYO5A, SCML4, RCN1, MATN3, SFXN3, BAIAP3, SP8, CRABP1, PLXNA2, SYNM, ISLR2, ZBTB46, LRRC1, SDC4, KCNH8, GREM2, TMEM169, SLC2A10, RHOC, ETFB, GOLGA8H, PCDHA9, CADM3, GPC3, EBF2, MCF2L2, CITED2, MAP3K8, SDC2, SLC2A12, SLC22A15, PALS1, ATP6V0E2, GNB3, UNC80, SEMA3C, MBP, WIPF1, MYRF, PHACTR1, ANKLE1, LHPP, ZSCAN9, DGKI, GRIA1, ARHGAP42, NOTCH3, TRIM52, ZNF536, NFATC4, ACAP3, PCDH18, ADCY5, SIX3, PLCL1, PRDX6, NCAN, ALK, GNG12, CSRNP2, BOK, SRRM4, NPM2, ELAPOR1, LUM, RUNDC3A, IGSF11, REST, PLEKHA2, DRP2, PRKG1, GALM, MAP1LC3C, KIF5C, AGAP2, NTN1, ADA, KIF3A, SPP1, RCCD1, TMEM145, DPPA4, TRIM36, PALLD, RRAS, PARD3B, GABRA5, CRYBG2, MYLK, WSB2, VCAN, MICAL1, NEUROD1, MCF2L, ZNF596, CORO7, GLRA3, NEBL, TMEM131L, ZNF385B, HECTD4, CRIM1, TAGLN3, KCTD12, STMN4, ORAI3, FKBP14, EMP1, PLEKHG4B, BTBD8, ITIH4, PLCE1, LAMB2, NRSN1, ITPKB, TAC1, USP51, CPS1, GABRB3, CARMIL3, SYN2, SP9, KIF1A, RND3, DGKB, PCSK1N, DNPH1, PAM, PCDH17, CPNE2, HELT, TCEAL9, WNT7A, TGFBR2, SLITRK1, TCP10L, CLYBL, RAB6B, POU3F4, LDLRAP1, RSPO3, LRP4, LIX1L, ST7, MLN, TFAP2C, COL25A1, IMPDH2, WWTR1, CXXC5, PLEKHA7, OAF, NHS, LHX8, TSC22D3, FLRT3, DLG4, THSD4, CORO1A, GRIK2, SULF2, CAMK2A, PRDM8, CHRNB4, NALF1, CACNA1C, ST6GAL1, SORBS3, STK17A, PRKCG, PCDHB9, MINAR1, TRIM25, CD200, SLIT2, EFNA4, CD82, CDK5R1, GAREM2, STOML1, NRXN2, RGS20, ASPHD1, PPP2R2B, FAM229A, BICRAL, SNAP25, LGALS3BP, SRD5A1, STX1B, PDE5A, ATP6V1B1, NUAK2, ORAI1, TMEM64, PEG10, CACNG4, STK17B, SLC22A31, NEDD9, CCSER1, ATAT1, IFITM3, TES, ABCB9, FCHO1, ERF, SMAD9, EPHA10, SLCO5A1, COL11A2, HLA-A, FAM221A, CPT1A, CDH20, VAX2, GDPD5, THRA, PCSK2, CALCOCO2, GLRB, RAPGEF5, PACSIN3, PLK3, RFX4, ARID5B, ABCG1, FZD8, OSBPL3, FCHSD1, SV2C, BTG2, SLC1A3, PYGL, AKAP14, SFRP2, ADAMTS3, FSTL1, TAS2R3, TRIM67, IFIT1, PLPPR4, CCN1, CTIF, CHST15, CDC42EP2, IQGAP2, AKAP6, EBF3, LMO1, SS18L1, FAM171B, SOCS2, EPHA7, SDK2, SLC44A3, CYBRD1, GATM, DIMT1, CSRNP3, CHRNB2, HERC3, DUSP10, SULF1, POU6F2, GPR85, MAST1, GALNT9, ST8SIA1, MAMLD1, HRH3, GLRX, RTN4RL2, SRCIN1, HEG1, PPFIA2, PRSS35, CHRNA4, TSHZ3, NOL4, RAP1GAP2, PPP2R2C, COL9A2, BLCAP, FAM114A1, CRYL1, TMEM198, TRH, NRN1, PLP1, MARCHF1, SMAD6, FRMD6, CDK3, TRIM8, PSTPIP2, TMEM176A, GALNT14, MBNL2, ZNF233, CHRNA3, SERTAD4, ZIC3, SYT5, FHAD1, NEDD4L, ADAMTS15, NYNRIN, FAT4, PCDH1, ETV1, MMRN1, STAR, OLFML3, CALY, TPD52, NREP, DOK3, TOX, SERINC5, DOP1A, MPP1, DPH6, SLC25A29, CERS6, KIF5A, LZTS1, CHST8, CYSTM1, LIX1, PHC2, SMCO4, NEFL, HRC, ARHGAP18, CCDC102A, OGDHL, TOM1L1, TMEM132B, MAB21L1, SESN3, NRXN3, CSGALNACT1, UBE2QL1, PDE1C, B3GNT2, CERKL, PRDM16, BLVRB, FOS, TUBB2A, RTN2, KLF15, SALL2, KIFC3, RIMS4, GAD2, THBS3, ITGA4, ACACB, KCNJ13, SLC67A2, CNTN1, SLC68A1, FAM110B, FRY, CYRIA, SCGN, HIVEP3, LACTB2, OS9, STMN2, GPR153, NCKAP5, PPP1R3B, APLP1, ARL4C, CDH11, VIM, FILIP1L, ABRAXAS1, DLX2, ANXA6, VSTM4, FLNB, PMEL, NDST4, DPP10, TRIM46, TFR2, DACT3, CHGA, DCX, NIPA1, HLA-C, C3orf62, LDLRAD4, NUDT12, SPATA7, ADAM9, BEX3, PCYT1B, EOMES, TPD52L1, SOX21, PABPC1, KCTD13, RAB3D, PCDHGA12, ZBTB7C, SLC2A3, FBXO41, BMF, IFITM1, ISL1, CCDC160, GM2A, C1orf54, OCIAD2, FZD2, CNN1, SGK1, EZR, CPNE5, SPARC, PLOD2, RUFY3, MPPED2, SCN3A, EEF1A2, OTX2, SH3KBP1, TRABD2A, GFRA2, LHX5, CPEB2, NKAIN2, DUSP6, EPHA3, STON1, CAMKV, LHX9, ZFHX2, FAM107A, DPYSL3, ZBBX, NFASC, RFX2, ZBTB8B, SEZ6, GLRA2, CHODL, EPS8, SEZ6L2, LRP10, GPRIN1, AMIGO2, FAM13C, GPR162, NUDT4B, CKMT1B, NEUROG2, TNS1, RALYL, SLC6A8, SLC66A3, MAPKAPK3, NDRG4, CAMK2D, LITAF, GNPDA1, NKAIN4, DUSP1, DISP3, CAMSAP3, CAMK2N2, ZNF521, REM2, RAB11FIP4, CMKLR2, RAI2, WWP1, ARHGEF6, FGFR2, GPD2, AGAP3, NFIA, CNTN6, VEGFA, ZFP36, SKAP2, CXCR4, DCHS1, LTBP1, EPHX1, CKB, HSD17B14, ENPP1, COL11A1, TH, FGFRL1, NTRK3, KCNJ11, SIX5, DACT1, RPRM, PRICKLE1, RPS6KA2, ROBO1, GSTM4, REEP6, LRRC55, RIPK2, IRS1, RBPMS, CNN3, TIAM2, CLVS2, KLF7, TMEM130, SMAD3, RNF152, ZC3HAV1, EPHB4, ZC3H12B, KCND1, RUNX1T1, PCDHB10, OPTN, NET1, GCK, CCDC69, TGFB2, AHNAK, FRS2, CRYBG3, UNC79, GSX1, HCN4, ADSS1, SYNGR3, CCDC28B, MYT1L, MRC2, PODXL, UGT8, ELOVL4, AK5, PLAAT3, UCP3, CDC25B, LMOD1, GNG2, LBH, EFNA5, MCF2, TRHDE, SIK1, CADM2, KCNH2, TENM3, KIRREL1, CDCA7L, IGF2, GALNT18, GRIA2, FBXL16, GADD45A, GAP43, PRADC1, SAT1, BCAM, ESRRG, HMGA2, PLCL2, BRSK1, HCN3, NYAP2, TTC13, ADAMTS6, ECEL1, RAI14, CERS1, SNX3, EFEMP2, PKD1, PTPRQ, IQSEC2, TMC8, PRCP, CTNNA3, SYT13, C1QTNF4, JPH4, SPPL2B, FBXL13, SCN2A, GABRG2, FEZF2, ID3, EMP3, VGF, ZNF697, CACNA1G, SEMA3D, YES1, PAPLN, SEMA3F, DLX5, CFAP263, MACIR, TLCD3B, HOMER2, BMP5, PCDHGA4, BCL6, EPCIP, TBR1, RHOBTB2, RAP1GAP, TNRC6C, TSPAN7, NHERF1, MAN1C1, INSM2, KCNMA1, RPP25, CREG2, JAKMIP1, PPP1R15A, RIC3, NEUROG1, GSE1, FILIP1, SYT16, PRKAG2, DCLK1, NNAT, BAG2, DNAJC6, ZFP36L1, CRB1, DSP, PPP1R13B, KLF6, CTF1, BAG3, CDH8, NXPH4, CA14, IFT70A, E2F2, CNTNAP5, HPX, LRIG3, PDE4A, HOOK1, TXNDC5, PLEKHA5, SLIT1, TMEM179, NR1D1, PDPN, PLEKHA6, PDZD4, CXADR, ACTR3B, LYST, DAAM2, ARX, HGFAC, RASGRP1, MYL9, SEMA6B, RBMS1, TRANK1, ITGA5, NOG, PLOD1, HPCAL4, DIAPH2, LIMA1, NR2F2, FAM47E-STBD1, IGFBP5, TAPBP, SIAH3, HS3ST4, CNGA3, TMEM59L, MAPK8IP1, PLEKHG3, PCDH10, BACE2, ANK2, SALL1, BACH2, HPGD, NALCN, TAGLN2, STAT4, SCD5, ATP9A, HSPB1, CMPK2, SLC2A13, KCNA4, ADAM11, FGD4, SDK1, SLC4A4, TTBK1, GRIK5, NDRG2, STMN3, PCDH9, DRD4, CABLES1, GFRA1, NEURL1B, LPAR4, JUN, MTCL3, ATP10D, FAM162A, CELF4, FBLL1, TCIM, OTX1, NEUROD4, SALL4, LEF1, LRIG1, DSG2, MAF, ZMIZ1, P4HA2, NUTM2B, SLC2A1, CELSR3, AJUBA, FRMD4A, ASXL3, NPEPL1, ROBO3, ABAT, PROSER2, LIMCH1, IGFBP3, ABHD15, BRSK2, DISP2, SIPA1L2, SCRT2, BMP6, PDZD2, FKBP11, CPNE7, WASF3, SMOC1, HHIP, GPM6A, EGF, CNGB1, KLHL14, KIF16B, ST8SIA3, TERF2IP, THY1, DUSP26, IL1RAP, MTUS2, SNCB, KSR2, MYO1E, PSD, SHANK1, ATP1A3, GALP, VSX1, ARMC3, FBLIM1, ELAVL3, PAK3, FZD5, TMEM255A, TNFRSF19, MOV10, DNAI4, MUC1, HEBP1, ZBTB20, RD3, SCAMP5, PPP1R18, YPEL2, SHROOM3, SPATS2L, EHBP1L1, LRFN5, VSTM2A, AMER3, HTRA1, DHX32, CLIC1, NR1D2, MYO10, BOC, SPINT2, CDH22, TMEM151B, IKZF2, ZBTB7B, C20orf204, VCAM1, ASIC4, SPICE1, ENOX2, MAP7D2, FXYD7, PRMT8, PHLDB3, SPOCK3, DDC, TSPYL2, B3GAT1, FHDC1, NPTX2, PHLDB2, ACTL6B, ZFYVE28, MCAM, SLITRK3, KCNJ8, KCNB1, PLPPR5, MFSD6, ST18, RAB11FIP1, SESTD1, LINGO1, SH3BP5, SH3PXD2A, CRISPLD1, TSPAN12, REEP1, ABCC4, ARHGAP31, GABRG3, IRX1, ARRB1, FAM222A, PACRG, MFAP3L, ASCL1, CACNB2, GAB2, RREB1, TRIM9, VXN, ENO2, MLLT11, SPTBN4, MAPRE3, ANKRD13D, CRABP2, PCGF5, MOXD1, ZSWIM5, CACNG8, AK4, DRC2, STK3, PARM1, GJA1, HYKK, NECAB2, PCDHGA10, NCOA7, CCNA1, PTPN14, C1QTNF3, EYA4, POU2F2, ZNF490, VEGFC, CLU, OSGIN2, LRP2, SLC6A15, NHLH1, STK32A, PTPN18, PPP1R3C, ADAMTS1, DPYSL4, TMEM67, EPDR1, PLXNA4, TMEM108, MAP7D3, FHOD1, AXL, CCNC, KCTD11, DLGAP3, LMCD1, STARD4, ATOH8, MYCL, MB21D2, PFKFB3, SST, SLC8A1, SSH2, RARA, PDGFRB, SHISA2, STXBP3, ELOVL6, DPF1, ITGA2, AVIL, SULT1C4, TMEM63A, ZFHX3, ZNRF1, PLCD3, BCL11B, ID1, WIPI1, RBP1, DLL1, TMEM47, CALB2, TMSB10, DMTN, CHST1, SRRM3, TP53INP2, ACOT9, FAIM2, ELMO1, WNT2B, AFF3, DLX1, ZNF503, VSTM2L, DAPK2, FAXC, WIPF3, SRC, DLX6, MACROD2, ATP8A1, RAB3A, LHFPL4, JUNB, KCNH1, MDFIC, ARAP3, PLTP, CCDC3, RIOX2, DRC4, IRGQ, WNT5A, CHRDL1, TMEM51, LRP3, TRERF1, KCNG1, FANK1, APC2, IFITM2, TRPC4, PDE1A, DOK4, CLVS1, EFHD1, DNMT3B, DUSP8, SLC9A9, LHX1, CEP170B, BICDL1, DBNDD1, SAMD10, MAP3K9, PCDHGA7, NSUN7, TMEM63C, GRIK3, UNC93B1, NYAP1, DDAH1, MUSTN1, CORO2B, GRID2, SLC45A1, FGFBP3, CAST, H2BC5, CHD5, DENND5B, CYGB, WDR44, HSF4, RIMS2, STARD13, DNAAF3, MSI2, UCKL1, FUCA2, FOSL2, TCF7L1, RILPL2, GRM5, KCNA2, PLEKHA4, KLHL13, PTPRZ1, DNAH1, FGF13, POMC, PCDHGC4, TSPAN18, FEZF1, DOC2B, PFKP, BTG3, MECOM, FBXL15, CYBA, NAIP, TMEM176B, COL5A2, PLS3, PDE3A, TGFB1, FOXO6, IFI16, TET3, BARHL2, SAMD5, HIP1R, SLC17A7, PCSK1, AKR1C1, SNX7, CACNA2D2, COL4A6, SLC22A23, SCG2, SOX3, PPP2R5B, ZNF540, FAM181B, SFRP1, CACNB3, DST, CATSPERG, UNCX, MARCHF6, DNAI3, CALD1, RASGRF1, L1CAM, EPHX2, USP53, ANXA2, MPZ, CMSS1, SLC17A6, YAP1, SMPD3, ST6GALNAC5, EPHA5, STMN1, HLA-E, MARCHF4, EMX2, ANKRD36C, RAB3B, UST, BTBD6, EVC, LOXL2, ABCC8, SEMA6C, C11orf96, GREB1, PPP1R14A, MAP1A, SLC7A11, CELF3, C1QL1, SLC29A2, ZIC5, LRRC7, B4GALNT1, TMEM221, WDR86, P2RY11, MMP17, SEMA3A, NUDT4, SMIM17, IQCN, ATF3, CCND3, CRYZ, MYO18A, GPC6, CNIH2, RASGEF1B, PRKCZ, CACNA1E, ENO4, CA8, HES5, SVOP, LRP8, TUBB4A, PIR, CDK5R2, RSKR, ANK1, NTRK1, PCBP4, NELL1, CCND1, KLHL25, CFC1, TKTL1, DLL3, WWC2, CGN, RDH10, HES6, HMGCS1, DOCK3, USP45, ZFTA, DNAJC15, HID1, ANO5, WDR47, KCNF1, REEP2, GRM2, ARRDC4, FKBP9, SYT3, RUSC1, AMOT, UBXN10, LRRN3, FMNL1, ADAP1, CPEB4, SLC32A1, CACNA1A, TMTC2, ZDHHC22, CEND1, CD99, CNTN2, TBC1D1, OLIG2, CHGB, C5AR1, SNAP91, PKDCC, PDZD7, NRP1, MEGF10, MYT1, ALCAM, TPM1, AHNAK2, MAFB, COMMD3, MID1, HEY1, CDKN1C, ADAMTSL4, DTX1, NTS, MEF2C, TCF12, PDZRN3, GLI3, PDLIM4, ARHGAP9, CFAP100, INSM1, SLC1A2, MYO1B, GEM, SORBS1, TSPAN2, ENOX1, KCNK3, OPRL1, PREX1, NR3C1, FOXJ1, TEAD3, OPCML, FAM89B, CTNNA2, MAPK4, SELENOV, DIO3, BCL11A, SMIM18, HMGN3, EML6, SEC14L5, TACC2, SLC10A4, RAB13, NPAS3, DOCK4, ST8SIA5, FAM241B, FOXP2, MERTK, CHRNA1, SEL1L3, SLITRK6, CKMT1A, ARHGAP33, GPR173, KLC1, NPAS1, NHLH2, GDF11, PSD2, NR2E1, ARHGEF4, NECAP1, AMBN, LRP1B, GDAP1L1, MEF2D, RAB3C, RGS2, YPEL4, DRD2, NSG1, SLC4A8, S1PR1, MAGT1, KIF26A, RFTN1, ATP2B3, PTX3, PAK6, FSTL4, FKBP10, ELAVL4, RHBDL3, PCDHB16, DLL4, RAB27B, RGS16, PCP4L1, IRAG1, PDE2A, MXRA5, MYO3A, PCDHGB3, CDKN2D, CC2D2A, PTPN5, CFAP251, MPP2, ELL2, PAX6, DIP2C, MEIS2, QRICH2, FLNA, AMMECR1, BEST3, PTPRN, CMIP, AFF1, NEFM, CSRP1, SLC1A6, COL12A1, KCNMB2, EFEMP1, ITGB5, QKI, PAFAH1B3, SGMS1, ANKRD55, DMRTA2, SCUBE3, LYPD1, RBM20, DGKA, SLC6A1, SAMD14, PDIA5, ERC2, BHLHE22, NME4, CTSH, SNAI1, SOX4, COL4A5, SYTL2, NID1, PRELID2, AKAP7, GSTM2, DNM3, TOX2, ERBB4, PTPRJ, SHISA7, IQSEC3, TMTC1, ZNF185, AKR1C2, NMNAT2, DNMBP, COL6A1, LAMP5, PCDHB8, RPL39L, UTRN, TMEM132E, CELF6, CSF1, SNTG1, MYOF, PTPRH, PNPLA4, CDK6, ABTB3, MC1R, ARHGAP23, LUZP2, KALRN, FAM135A, FRAT1, WLS, SETBP1, PNCK, POU3F1, CLASP2, NCAM1, RND1
Column: supp_gad.350269.122_Supplemental_Paun350269_FileS3.xlsx-A_ASCL1-regulated_DGE-geneID
Caption: Supplemental Material

Paper: PMC10111863
